Paper: PMC10654496
Gene lists read by software from the paper's tables and supplementary files (Rummagene). Names were converted to human gene symbols, whatever the organism studied; row order is not kept.

Column: 41598_2023_47384_MOESM11_ESM.docx-2-event; 41598_2023_47384_MOESM11_ESM.docx-3-event; 41598_2023_47384_MOESM11_ESM.docx-5-event; 41598_2023_47384_MOESM11_ESM.docx-6-event
Caption: had depression or decompensation at diagnosis were more prone to liver-related admission (Supplementary Table **1**)  Supplementary Information 11
Genes (80): ADA, ARTN, AXIN1, CASP8, CCL11, CCL19, CCL2, CCL20, CCL23, CCL25, CCL28, CCL3, CCL4, CCL7, CD244, CD274, CD40, CD5, CD6, CD8A, CDCP1, CSF1, CST5, CX3CL1, CXCL1, CXCL10, CXCL11, CXCL5, CXCL6, CXCL8, CXCL9, DNER, FGF19, FGF21, FGF23, FGF5, GDNF, HGF, IL10, IL10RA, IL10RB, IL12B, IL13, IL15RA, IL17A, IL17C, IL18, IL18R1, IL2, IL20, IL20RA, IL24, IL2RB, IL33, IL4, IL5, IL6, IL7, KITLG, LIF, LIFR, LTA, MMP1, MMP10, NRTN, OSM, S100A12, SIRT2, SLAMF1, STAMBP, SULT1A1, TNF, TNFRSF11B, TNFRSF9, TNFSF10, TNFSF11, TNFSF12, TNFSF14, TSLP, VEGFA

Column: 41598_2023_Article_47384.nxml--Cell_marker_NPX
Caption: Table **3**  Differential analysis of inflammatory markers significantly correlated with 180-day mortalityMean (SD)LIFuPAIL-8ENRAGETGFaIL15-RAIL12-BMCP1CXCL6HGFCASP8CX3CL1IL10-RBCCL23FGF19IL-6TNFSF14ARTNMCP3CCL20
Genes (14): ARTN, CASP8, CCL2, CCL20, CCL23, CCL7, CX3CL1, CXCL6, FGF19, HGF, IL6, LIF, S100A12, TNFSF14
